Source: Rummagene, which extracts columns of genes from supplementary tables. Genes are given as human symbols even where the study used another organism, and not in the table's order.

Genes (798): A2M, AAAS, ABCB6, ABCD3, ABHD12, ABHD5, ACAA1, ACACA, ACADSB, ACAT1, ACBD3, ACIN1, ACO2, ACOX3, ACSL1, ACSL3, ACSL4, ACTBL2, ACTG1, ACTG2, ACTN4, ACTR2, ACTR3B, ADAMTS6, ADCY9, ADGRG6, AFG3L2, AGK, AGPS, AHNAK, AIFM1, AIFM2, ALDH18A1, ALDH2, ALDH3A2, ALDOA, ALG5, AMER1, ANKLE2, ANO8, ANXA11, ANXA2, ANXA6, AP2M1, APMAP, APOB, APOE, APOL2, ARCN1, ARF3, ARFGAP1, ARID3A, ARL1, ARL8B, ARPC1B, ASPH, ATAD3A, ATAD3B, ATG2A, ATL2, ATL3, ATP12A, ATP13A1, ATP1A1, ATP2A2, ATP2B1, ATP2B2, ATP5F1A, ATP5F1B, ATP5F1C, ATP6V0A1, ATP6V0C, ATP6V1A, ATP6V1B2, ATP6V1E1, ATP6V1H, ATXN2L, AUP1, BAIAP2L1, BAX, BCAM, BLTP3A, C18orf32, C5, CABLES2, CACFD1, CALD1, CALR, CANX, CAPRIN1, CASK, CASP14, CAT, CCAR2, CCDC9B, CCPG1, CCT2, CCT4, CCT5, CCT8, CDH15, CDK1, CDS2, CEMIP2, CFL1, CGN, CHCHD3, CIDEB, CKAP4, CLCC1, CLCN2, CLN6, CLPTM1, CLPX, CLTC, CNN3, COG1, COL14A1, COL18A1, COLGALT1, COPS3, CORO1C, CPD, CPNE1, CPT1A, CS, CSRP1, CTNNA1, CTNNB1, CTNND1, CTSG, CTTN, CYB5R3, CYP51A1, CYSTM1, DARS1, DARS2, DBN1, DCD, DDOST, DDRGK1, DDX17, DDX39B, DDX3X, DEDD, DENND4A, DHCR24, DHCR7, DHDDS, DHRS1, DHRS3, DHRSX, DHX15, DHX9, DIDO1, DLAT, DLD, DLG1, DLST, DNAAF1, DNAH12, DNAJA1, DNAJA3, DNAJB11, DNAJB2, DNAJC14, DNAJC3, DOCK7, DPP4, DSG1, DSG2, DSP, DST, DYNC1I2, ECH1, ECI1, ECT2, EDC4, EEF1G, EEF2, EGFR, EIF2S1, EIF2S3B, EIF3A, EIF3B, EIF3C, EIF3G, EIF3H, EIF3L, EIF4A3, EIF4B, EIF4G1, EIF4G2, ELMOD2, EMC1, ENAH, EPB41, EPB41L2, EPB41L5, EPHA2, EPHB4, EPHX4, EPPK1, EPRS1, ERBIN, ERLIN1, ERLIN2, ERMP1, ERP29, ESYT1, ESYT2, ETFA, EWSR1, EXOSC3, EXOSC4, EZR, F10, F11R, FADS1, FADS2, FAF2, FAM177A1, FASN, FASTKD5, FBXO10, FGA, FGB, FGG, FKBP4, FLNA, FLNB, FLOT1, FLOT2, FLVCR1, FMR1, FN1, FNDC3B, FUS, FXR1, G6PD, GALNT2, GANAB, GAPDH, GK5, GLS, GLUD1, GNA14, GNAI1, GNAI2, GNAI3, GNAS, GNB1, GOLGA2, GOLGB1, GOLIM4, GOLT1B, GOT2, GPAT3, GPAT4, GPD2, GPR107, GPX4, GTF2I, H1-2, H1-4, H1-5, H2AZ2, H2BC14, H3C15, H4C1, H6PD, HACD2, HACD3, HACL2, HADHA, HADHB, HDLBP, HM13, HMOX2, HNRNPA0, HNRNPA1, HNRNPA2B1, HNRNPA3, HNRNPDL, HNRNPH1, HNRNPK, HNRNPL, HNRNPM, HNRNPR, HNRNPU, HNRNPUL1, HRNR, HSD11B2, HSD17B10, HSD17B11, HSD17B4, HSD17B7, HSDL1, HSP90AA1, HSP90AB1, HSP90B1, HSPA1A, HSPA4, HSPA5, HSPA6, HSPA8, HSPA9, HSPD1, HSPE1, HYOU1, ICAM1, IDH1, IDH2, IDH3G, IGF2BP1, IGF2BP3, IGF2R, IL32, ILF3, IMMT, IPMK, ITGA1, ITGA2, ITGA5, ITGA6, ITGAV, JUP, KARS1, KATNAL2, KDM2A, KHDRBS2, KHSRP, KIF16B, KIF23, KIF5B, KPNA2, KTN1, LAMC1, LAP3, LARP1, LARS1, LASP1, LBR, LDAH, LDHA, LDHAL6B, LDLR, LETM1, LIMA1, LIMD1, LMAN1, LMAN2, LMNB1, LMNB2, LMO7, LNPK, LONP1, LOXHD1, LPCAT1, LPCAT4, LRP1, LRPPRC, LSR, LSS, LUC7L2, MACO1, MAIP1, MAN2A1, MAP3K19, MAP7D2, MAPK1, MAPK1IP1L, MARCKS, MARCKSL1, MAVS, MCCC1, MCCC2, MCM2, MCM3, MCM5, MCM6, MDH2, METTL9, MFGE8, MGLL, MGST1, MGST2, MLEC, MLX, MMP12, MMUT, MORC2, MRPL46, MRPL9, MRPS5, MRRF, MT-CO2, MTDH, MTHFD1, MTMR6, MTTP, MYDGF, MYH10, MYH9, MYL6, MYO1B, MYO1C, MYO1D, MYO6, MYO9B, NAA60, NADK2, NADSYN1, NBAS, NCCRP1, NCEH1, NCLN, NDE1, NDUFAF3, NDUFB6, NDUFS1, NEB, NECTIN2, NES, NHERF1, NIPSNAP1, NNT, NOMO2, NPLOC4, NPM1, NRAS, NRP1, NSDHL, NSF, NUCLEOLIN, NUFIP2, NUP210, NUS1, OAT, OPRM1, OPTC, ORMDL1, OTULINL, P3H3, P4HB, PA2G4, PABPC1, PAICS, PALM2AKAP2, PARP1, PBXIP1, PC, PCCA, PCYT1A, PDCD6IP, PDHA1, PDHB, PDHX, PDIA3, PDIA4, PDIA6, PDZD7, PDZK1, PECR, PEX13, PFN1, PGAM5, PGS1, PHB1, PHB2, PI4K2A, PKM, PKMYT1, PKP2, PLEC, PLIN2, PLIN3, PLOD2, PLOD3, PLXNB2, PMPCA, PMPCB, PNPLA2, PNPLA3, PNPLA8, PON2, POR, PPEF2, PPIB, PPP1CB, PPP1R12A, PRDX1, PRDX2, PRDX4, PREB, PRKAR1A, PRKAR2A, PRKCA, PRKCSH, PRKD1, PRKD2, PRKDC, PRMT5, PRP4K, PRPF6, PRR11, PSMA6, PSMB6, PSMC5, PSMD1, PSMD11, PSMD3, PTPN1, PTPRF, PTPRK, QARS1, QTRT1, RAB10, RAB11A, RAB11FIP1, RAB12, RAB13, RAB14, RAB18, RAB1A, RAB1B, RAB21, RAB27A, RAB29, RAB2A, RAB2B, RAB31, RAB32, RAB34, RAB35, RAB39A, RAB3B, RAB3D, RAB3GAP1, RAB3GAP2, RAB43, RAB5A, RAB5B, RAB5C, RAB6A, RAB7A, RAB8A, RAB8B, RAB9A, RAC1, RACK1, RALA, RAN, RANBP2, RAP1A, RASA2, RBBP4, RBM14, RBM39, RBMX, RDH10, RDH11, RDX, REEP4, RETREG3, RETSAT, RFTN1, RHOA, RHOC, RHOD, RPGR, RPL10, RPL11, RPL13, RPL13A, RPL14, RPL15, RPL17, RPL18, RPL18A, RPL19, RPL22, RPL23, RPL23A, RPL24, RPL28, RPL29, RPL3, RPL30, RPL34, RPL4, RPL6, RPL7, RPL7A, RPL8, RPL9, RPN1, RPN2, RPS11, RPS14, RPS2, RPS24, RPS3, RPS3A, RPS4X, RPS5, RPS6, RPS7, RPS8, RPS9, RPSA, RRAS2, RRBP1, RSPH14, RTN1, RTN4, SACM1L, SACS, SARS2, SART3, SCAMP3, SCARA5, SCCPDH, SCD, SCFD1, SCP2, SCRIB, SDHA, SEC16A, SEC22B, SEC23A, SEC61B, SEC61G, SEC62, SEC63, SELENOK, SEPTIN11, SEPTIN2, SEPTIN7, SEPTIN9, SERBP1, SERPINH1, SF1, SF3B1, SF3B4, SFXN1, SFXN4, SGMS1, SGPL1, SHMT2, SLC12A2, SLC12A7, SLC16A1, SLC16A3, SLC16A7, SLC19A2, SLC19A3, SLC1A5, SLC25A11, SLC25A3, SLC25A5, SLC35E1, SLC39A14, SLC39A7, SLC3A2, SLC4A4, SLC4A7, SLC7A10, SLC7A5, SLC7A6, SLTM, SMARCA1, SMPD3, SMTN, SNAP23, SNAP29, SND1, SNRNP70, SNRPA, SNTB1, SNTB2, SPATS2L, SPCS2, SPDL1, SPNS1, SPTAN1, SPTBN1, SPTBN2, SPTLC1, SQLE, SQOR, SQSTM1, SRRM1, SRRM2, SRSF2, SRSF6, SSBP1, SSR3, SSR4, ST18, STARD7, STBD1, STIM1, STOM, STT3A, STT3B, STXBP3, SUN1, SUPT16H, SURF4, SYNCRIP, SYNGR2, SYVN1, TACC1, TAPT1, TAX1BP1, TBC1D15, TBC1D5, TCOF1, TECR, TF, TFRC, TGIF1, THRAP3, TIMM44, TIMM50, TJP1, TJP2, TKT, TM9SF2, TM9SF3, TMED10, TMED2, TMEM43, TMPO, TMT1A, TMT1B, TMX1, TMX2, TOMM40, TOP1, TOP2A, TPM3, TPP2, TPX2, TRAP1, TRIM28, TRIM7, TTC3, TUBA1A, TUBB, TUBB4B, TUBB6, TUFM, UBA52, UBAP2L, UBE2G2, UBIAD1, UBQLN1, UBTF, UBXN4, UFD1, UGGT1, USH2A, USP31, USP33, UTS2, VAPA, VARS1, VAT1, VCP, VDAC1, VDAC2, VDAC3, VIL1, VIM, VPS13C, VPS35L, WDR1, WFS1, WIPI2, XDH, XRCC1, XRN2, YBX1, YES1, YIPF3, YME1L1, YWHAQ, YWHAZ, ZC3H13, ZC3H15, ZC3HAV1, ZDHHC5, ZMPSTE24, ZNF440, ZSCAN2, ZW10
Column: mmc2.xlsx-Table_S2-Unnamed_2; mmc3.xlsx-Table_S3-Unnamed_2
Caption: proteins with values >0 and ATGL∗-APEX2N identified 110 proteins with values >0 (Tables S1, **S2**)  Table S2. Proteins identified by PLIN2-APEX and ranked by their normalized iBAQ intensity, related to expected outcomesProteins ranked by average iBAQ intensity for PLIN2-APEX2, normalized by subtraction of cyto-APEX2 intensities. References for validated LD proteins that exhibited an iBAQ intensity >0 are indicated

Genes (812): A2M, AAAS, ABCB6, ABCD3, ABHD12, ABHD5, ACAA1, ACACA, ACADSB, ACAT1, ACBD3, ACIN1, ACO2, ACOX3, ACSL1, ACSL3, ACSL4, ACTBL2, ACTG1, ACTG2, ACTN4, ACTR2, ACTR3B, ADAMTS6, ADCY9, ADGRG6, AFG3L2, AGK, AGPS, AHNAK, AIFM1, AIFM2, ALDH18A1, ALDH2, ALDH3A2, ALDOA, ALG5, AMER1, ANKLE2, ANO8, ANXA11, ANXA2, ANXA6, AP2M1, APMAP, APOB, APOE, APOL2, ARCN1, ARF3, ARFGAP1, ARID3A, ARL1, ARL8B, ARPC1B, ASPH, ATAD3A, ATAD3B, ATG2A, ATL2, ATL3, ATP12A, ATP13A1, ATP1A1, ATP2A2, ATP2B1, ATP2B2, ATP5F1A, ATP5F1B, ATP5F1C, ATP6V0A1, ATP6V0C, ATP6V1A, ATP6V1B2, ATP6V1E1, ATP6V1H, ATXN2L, AUP1, BAIAP2L1, BAX, BCAM, BLTP3A, C18orf32, C5, CABLES2, CACFD1, CALD1, CALR, CANX, CAPRIN1, CASK, CASP14, CAT, CCAR2, CCDC9B, CCPG1, CCT2, CCT4, CCT5, CCT8, CDH15, CDK1, CDS2, CEMIP2, CFL1, CGN, CHCHD3, CIDEB, CKAP4, CLCC1, CLCN2, CLN6, CLPTM1, CLPX, CLTC, CNN3, COG1, COL14A1, COL18A1, COLGALT1, COPS3, CORO1C, CPD, CPNE1, CPT1A, CS, CSRP1, CTNNA1, CTNNB1, CTNND1, CTSG, CTTN, CYB5R3, CYP51A1, CYSTM1, DARS1, DARS2, DBN1, DCD, DDOST, DDRGK1, DDX17, DDX39B, DDX3X, DEDD, DENND4A, DHCR24, DHCR7, DHDDS, DHRS1, DHRS3, DHRSX, DHX15, DHX9, DIDO1, DLAT, DLD, DLG1, DLST, DNAAF1, DNAH12, DNAJA1, DNAJA3, DNAJB11, DNAJB2, DNAJC14, DNAJC3, DOCK7, DPP4, DSG1, DSG2, DSP, DST, DYNC1I2, ECH1, ECI1, ECT2, EDC4, EEF1G, EEF2, EGFR, EIF2S1, EIF2S3B, EIF3A, EIF3B, EIF3C, EIF3G, EIF3H, EIF3L, EIF4A3, EIF4B, EIF4G1, EIF4G2, ELMOD2, EMC1, ENAH, EPB41, EPB41L2, EPB41L5, EPHA2, EPHB4, EPHX4, EPPK1, EPRS1, ERBIN, ERLIN1, ERLIN2, ERMP1, ERP29, ESYT1, ESYT2, ETFA, EWSR1, EXOSC3, EXOSC4, EZR, F10, F11R, FADS1, FADS2, FAF2, FAM177A1, FASN, FASTKD5, FBXO10, FGA, FGB, FGG, FKBP4, FLNA, FLNB, FLOT1, FLOT2, FLVCR1, FMR1, FN1, FNDC3B, FUS, FXR1, G6PD, GALNT2, GANAB, GAPDH, GK5, GLS, GLUD1, GNA14, GNAI1, GNAI2, GNAI3, GNAS, GNB1, GOLGA2, GOLGB1, GOLIM4, GOLT1B, GOT2, GPAT3, GPAT4, GPD2, GPR107, GPX4, GTF2I, H1-2, H1-4, H1-5, H2AZ2, H2BC14, H3C15, H4C1, H6PD, HACD2, HACD3, HACL2, HADHA, HADHB, HDLBP, HM13, HMOX2, HNRNPA0, HNRNPA1, HNRNPA2B1, HNRNPA3, HNRNPDL, HNRNPH1, HNRNPK, HNRNPL, HNRNPM, HNRNPR, HNRNPU, HNRNPUL1, HRNR, HSD11B2, HSD17B10, HSD17B11, HSD17B4, HSD17B7, HSDL1, HSP90AA1, HSP90AB1, HSP90B1, HSPA1A, HSPA4, HSPA5, HSPA6, HSPA8, HSPA9, HSPD1, HSPE1, HYOU1, ICAM1, IDH1, IDH2, IDH3G, IGF2BP1, IGF2BP3, IGF2R, IL32, ILF3, IMMT, IPMK, ITGA1, ITGA2, ITGA5, ITGA6, ITGAV, JUP, KARS1, KATNAL2, KDM2A, KHDRBS2, KHSRP, KIF16B, KIF23, KIF5B, KPNA2, KRT1, KRT10, KRT14, KRT15, KRT16, KRT17, KRT18, KRT19, KRT2, KRT5, KRT6A, KRT79, KRT8, KRT9, KTN1, LAMC1, LAP3, LARP1, LARS1, LASP1, LBR, LDAH, LDHA, LDHAL6B, LDLR, LETM1, LIMA1, LIMD1, LMAN1, LMAN2, LMNB1, LMNB2, LMO7, LNPK, LONP1, LOXHD1, LPCAT1, LPCAT4, LRP1, LRPPRC, LSR, LSS, LUC7L2, MACO1, MAIP1, MAN2A1, MAP3K19, MAP7D2, MAPK1, MAPK1IP1L, MARCKS, MARCKSL1, MAVS, MCCC1, MCCC2, MCM2, MCM3, MCM5, MCM6, MDH2, METTL9, MFGE8, MGLL, MGST1, MGST2, MLEC, MLX, MMP12, MMUT, MORC2, MRPL46, MRPL9, MRPS5, MRRF, MT-CO2, MTDH, MTHFD1, MTMR6, MTTP, MYDGF, MYH10, MYH9, MYL6, MYO1B, MYO1C, MYO1D, MYO6, MYO9B, NAA60, NADK2, NADSYN1, NBAS, NCCRP1, NCEH1, NCLN, NDE1, NDUFAF3, NDUFB6, NDUFS1, NEB, NECTIN2, NES, NHERF1, NIPSNAP1, NNT, NOMO2, NPLOC4, NPM1, NRAS, NRP1, NSDHL, NSF, NUCLEOLIN, NUFIP2, NUP210, NUS1, OAT, OPRM1, OPTC, ORMDL1, OTULINL, P3H3, P4HB, PA2G4, PABPC1, PAICS, PALM2AKAP2, PARP1, PBXIP1, PC, PCCA, PCYT1A, PDCD6IP, PDHA1, PDHB, PDHX, PDIA3, PDIA4, PDIA6, PDZD7, PDZK1, PECR, PEX13, PFN1, PGAM5, PGS1, PHB1, PHB2, PI4K2A, PKM, PKMYT1, PKP2, PLEC, PLIN2, PLIN3, PLOD2, PLOD3, PLXNB2, PMPCA, PMPCB, PNPLA2, PNPLA3, PNPLA8, PON2, POR, PPEF2, PPIB, PPP1CB, PPP1R12A, PRDX1, PRDX2, PRDX4, PREB, PRKAR1A, PRKAR2A, PRKCA, PRKCSH, PRKD1, PRKD2, PRKDC, PRMT5, PRP4K, PRPF6, PRR11, PSMA6, PSMB6, PSMC5, PSMD1, PSMD11, PSMD3, PTPN1, PTPRF, PTPRK, QARS1, QTRT1, RAB10, RAB11A, RAB11FIP1, RAB12, RAB13, RAB14, RAB18, RAB1A, RAB1B, RAB21, RAB27A, RAB29, RAB2A, RAB2B, RAB31, RAB32, RAB34, RAB35, RAB39A, RAB3B, RAB3D, RAB3GAP1, RAB3GAP2, RAB43, RAB5A, RAB5B, RAB5C, RAB6A, RAB7A, RAB8A, RAB8B, RAB9A, RAC1, RACK1, RALA, RAN, RANBP2, RAP1A, RASA2, RBBP4, RBM14, RBM39, RBMX, RDH10, RDH11, RDX, REEP4, RETREG3, RETSAT, RFTN1, RHOA, RHOC, RHOD, RPGR, RPL10, RPL11, RPL13, RPL13A, RPL14, RPL15, RPL17, RPL18, RPL18A, RPL19, RPL22, RPL23, RPL23A, RPL24, RPL28, RPL29, RPL3, RPL30, RPL34, RPL4, RPL6, RPL7, RPL7A, RPL8, RPL9, RPN1, RPN2, RPS11, RPS14, RPS2, RPS24, RPS3, RPS3A, RPS4X, RPS5, RPS6, RPS7, RPS8, RPS9, RPSA, RRAS2, RRBP1, RSPH14, RTN1, RTN4, SACM1L, SACS, SARS2, SART3, SCAMP3, SCARA5, SCCPDH, SCD, SCFD1, SCP2, SCRIB, SDHA, SEC16A, SEC22B, SEC23A, SEC61B, SEC61G, SEC62, SEC63, SELENOK, SEPTIN11, SEPTIN2, SEPTIN7, SEPTIN9, SERBP1, SERPINH1, SF1, SF3B1, SF3B4, SFXN1, SFXN4, SGMS1, SGPL1, SHMT2, SLC12A2, SLC12A7, SLC16A1, SLC16A3, SLC16A7, SLC19A2, SLC19A3, SLC1A5, SLC25A11, SLC25A3, SLC25A5, SLC35E1, SLC39A14, SLC39A7, SLC3A2, SLC4A4, SLC4A7, SLC7A10, SLC7A5, SLC7A6, SLTM, SMARCA1, SMPD3, SMTN, SNAP23, SNAP29, SND1, SNRNP70, SNRPA, SNTB1, SNTB2, SPATS2L, SPCS2, SPDL1, SPNS1, SPTAN1, SPTBN1, SPTBN2, SPTLC1, SQLE, SQOR, SQSTM1, SRRM1, SRRM2, SRSF2, SRSF6, SSBP1, SSR3, SSR4, ST18, STARD7, STBD1, STIM1, STOM, STT3A, STT3B, STXBP3, SUN1, SUPT16H, SURF4, SYNCRIP, SYNGR2, SYVN1, TACC1, TAPT1, TAX1BP1, TBC1D15, TBC1D5, TCOF1, TECR, TF, TFRC, TGIF1, THRAP3, TIMM44, TIMM50, TJP1, TJP2, TKT, TM9SF2, TM9SF3, TMED10, TMED2, TMEM43, TMPO, TMT1A, TMT1B, TMX1, TMX2, TOMM40, TOP1, TOP2A, TPM3, TPP2, TPX2, TRAP1, TRIM28, TRIM7, TTC3, TUBA1A, TUBB, TUBB4B, TUBB6, TUFM, UBA52, UBAP2L, UBE2G2, UBIAD1, UBQLN1, UBTF, UBXN4, UFD1, UGGT1, USH2A, USP31, USP33, UTS2, VAPA, VARS1, VAT1, VCP, VDAC1, VDAC2, VDAC3, VIL1, VIM, VPS13C, VPS35L, WDR1, WFS1, WIPI2, XDH, XRCC1, XRN2, YBX1, YES1, YIPF3, YME1L1, YWHAQ, YWHAZ, ZC3H13, ZC3H15, ZC3HAV1, ZDHHC5, ZMPSTE24, ZNF440, ZSCAN2, ZW10
Column: mmc1.xlsx-Table_S1-Unnamed_2
Caption: tube slicer to isolate the top 1 mL LD-enriched buoyant fraction (Figure 4 and **Methods video S1**)  Table S1. Data from MaxQuant, related to expected outcomesSpectral counts and intensity values from MaxQuant. The mass spectrometry .RAW files that were analyzed, including ATGL∗-APEX2, PLIN2-APEX2, Cyto-APEX, and buoyant factions (BF), were previously described (Bersuker et al., 2018) and are available for download from the PRIDE database (Project PXD007695)

Paper: PMC8190507
